Source: Rummagene, which extracts columns of genes from supplementary tables. Genes are given as human symbols even where the study used another organism, and not in the table's order.

Genes (616): ABHD11, ACAT1, ACSL4, ACTB, ACTG1, ACTN4, ADAR, ADH1C, ADIRF, ADM, AGRN, AHNAK, AIF1L, AKAP9, AKR7A3, ALDH1A1, ALDOB, AMD1, ANAPC5, ANP32E, ANXA1, ANXA2, APH1A, APOE, APP, AQP2, AQP3, ARF6, ARHGDIB, ARID3A, ARL6IP1, ARPP19, ARRDC1, ARRDC3, ASAP2, ATF3, ATF4, ATF6B, ATN1, ATP1B3, ATP5F1C, ATP5MC1, ATP5MC3, ATP5ME, ATP5MG, ATP5PB, ATP5PD, ATP5PF, ATP5PO, BCL2L1, BCL7C, BDH2, BECN1, BEX4, BHLHE40, BHMT, BIRC2, BKGD, BORCS7, BRI3, BRK1, BTG1, BTG2, C12orf75, C19orf33, C1QBP, C5orf15, C6orf62, CACYBP, CALB1, CAMK2N1, CAPG, CAPN1, CAPNS1, CAPS, CAPZA1, CARD16, CARMIL1, CBX6, CCDC106, CCDC91, CCL2, CCND1, CCNG2, CCNI, CCT8, CD151, CD164, CD24, CD52, CD9, CDA, CDC42, CDK16, CHCHD10, CHCHD2, CHLSN, CHMP1A, CHMP3, CHP1, CHPF, CIRBP, CISD1, CITED2, CKMT2, CLCN5, CLCNKA, CLDN3, CLDN4, CLTRN, CLU, CMPK1, COL18A1, COL1A2, CORO1B, COX14, COX4I1, COX5A, COX5B, COX7A2, COX7B, COXFA4, CRABP1, CRABP2, CRIP1, CRIP2, CRYAB, CSDE1, CSRP2, CST3, CTBP1, CTNNB1, CTNND1, CTTN, CXCL2, CXCR4, CXXC5, CYB5A, CYC1, CYCS, CYRIB, CYS1, DAB2, DAG1, DAPK1, DAZAP2, DBI, DCXR, DDAH1, DDX17, DECR1, DGCR6L, DHRS4L2, DIO2, DMKN, DNAJA1, DNAJC1, DNAJC15, DOK4, DPM2, DPP7, DUSP1, DYNLL1, DYNLT3, ECHS1, ECI2, EEF2, EFEMP2, EGF, EGR1, EI24, EIF3K, EIF3L, EIF4G3, ELF3, ELP5, EMX1, EMX2, EPCAM, EPN1, ETNK1, EXOSC6, EZR, F8A1, FABP1, FAT1, FBXW5, FCGRT, FIBIN, FKBP1A, FKBP2, FLOT1, FOLR3, FOS, FOSB, FOSL2, FXYD2, FXYD3, FXYD5, FXYD6-FXYD2, G0S2, GADD45B, GAPDH, GATM, GCSH, GDI1, GHITM, GLIS2, GLOD4, GLRX5, GLS, GLUL, GLYAT, GOLGB1, GOLIM4, GOLM2, GPBP1L1, GPNMB, GPR160, GPRC5A, GPX3, GRN, GSTA1, GSTM3, GTF2H5, GUK1, H1-10, HBA2, HCFC1R1, HDLBP, HEBP1, HIF1A, HIPK2, HLA-DRB1, HLA-E, HMGCS2, HMGN2, HNRNPA1L2, HNRNPDL, HNRNPH1, HNRNPK, HNRNPU, HOXB6, HOXB8, HOXB9, HOXD1, HSD17B14, HSP90AA1, HSP90AB1, HSP90B1, HSPA5, HSPA8, HSPD1, HSPE1, ID1, ID3, IDH2, IDS, IER2, IER3IP1, IFI27, IFI44L, IFI6, IFITM1, IFITM3, IGFBP2, IGFBP3, IGFBP6, IMPA2, IQGAP1, IQGAP2, IRF1, ISCU, ISG15, ITGB8, ITM2C, ITPR2, JCHAIN, JUN, JUNB, JUND, KCNJ1, KCNJ15, KHK, KIF12, KLF2, KLF6, KLK1, KRT19, KRT7, LASP1, LDHB, LENG8, LGALS1, LGALS2, LIN7C, LRATD2, LRRK2, LSM3, LTBP3, LTF, LY6E, LYPLA2, MAD2L2, MAGED2, MAL2, MANF, MAOA, MAPRE1, MAT2B, MCCD1, MCL1, MCRIP2, MDH1, MEAF6, MECOM, MESP1, MEST, MGST1, MGST2, MICOS10, MIF, MIOX, MMP24OS, MMP7, MORF4L1, MPC2, MRPL13, MRPL15, MRPL23, MRPL27, MRPS12, MRPS18C, MRPS33, MST1, MT-ATP6, MT-CYB, MT-ND1, MT-ND2, MT-ND4, MT-ND5, MT-ND6, MT1F, MT1H, MT1M, MT3, MTA1, MTHFD2L, MTLN, MTPN, MYADM, MYL6B, NAT8, NBEAL1, NCOR2, NDUFA12, NDUFA7, NDUFAB1, NDUFB11, NDUFB3, NDUFB8, NDUFC2, NDUFS2, NDUFV2, NFE2L2, NFIB, NFKBIZ, NGRN, NHLRC4, NICOL1, NME2, NME4, NOL7, NPC2, NR4A1, NTN4, NUCB2, NUCKS1, NUCLEOLIN, NUDT4, NUPR1, OCIAD1, OLR1, OMA1, OSTF1, OTUB1, PABPC1, PABPN1, PAFAH1B2, PAM, PAPPA2, PAQR7, PARD6B, PARK7, PAX2, PCBD1, PCBP2, PCK1, PCP4, PCSK1N, PDE4C, PDHA1, PDIA6, PDZK1, PDZK1IP1, PEPD, PET100, PFKFB3, PFN1, PFN2, PGAM2, PHLDA2, PIK3C2G, PKM, PLAAT4, PLAU, PLD3, PLGRKT, PLP2, PLXNB2, POLR2E, POLR2J2, POLR2J3, PPA1, PPDPF, PPIB, PPP1CB, PPP1R14B, PPP1R15A, PPP1R1A, PRAP1, PRDX1, PRDX2, PRKAR1A, PRKDC, PRMT2, PRPS1, PRR15L, PRSS23, PSAP, PSMA4, PSMB9, PTBP3, PTGER3, PTH1R, PTMA, PTMS, PTPRS, PVALB, PXMP2, QPRT, RAB7A, RABAC1, RARRES2, RASSF7, RBBP4, RBM3, RBP5, REG1A, RGS3, RHCG, RHOA, RHOB, RIN2, RNASE1, RNF144B, RNF168, RNPC3, ROMO1, RPL17, RPL28, RPL36, RPL36A, RPL37, RPL4, RPL41, RPL7, RPP21, RPS10, RPS19, RPS21, RPS26, RPS27, RPS28, RPS29, RPS9, RPSA, RYBP, S100A1, S100A11, S100A14, S100A2, S100A4, S100A6, SAT2, SCIN, SCP2, SDC4, SDF2L1, SDHC, SDSL, SELENOH, SELENOP, SELENOW, SERINC2, SERPINA1, SERPINA5, SET, SFPQ, SH3BGRL3, SH3GLB2, SLC16A9, SLC25A4, SLC25A5, SLC2A4RG, SLC38A2, SLC3A1, SLC44A2, SLC4A4, SLC8A1, SLPI, SMARCA2, SMIM22, SMIM24, SNCG, SNRNP40, SNRPB, SNRPB2, SNX3, SOCS3, SOD1, SPINK1, SPINT2, SPP1, SPRING1, SPTBN1, SRSF2, SRSF6, SRSF9, SSB, ST6GAL1, STC1, STMP1, STUB1, SUCLG1, SUCLG2, SYCE1L, SYNGR2, SYPL1, TACSTD2, TAPBP, TAX1BP1, TBL1XR1, TCEA2, TFRC, THNSL2, THTPA, TIMM10, TIMP1, TM7SF2, TM9SF3, TMED2, TMED3, TMED7, TMEM123, TMEM176A, TMEM219, TMEM9B, TMPRSS4, TMSB10, TMSB4X, TNFRSF11B, TOB1, TPD52L1, TPSB2, TPT1, TRIOBP, TSPAN12, TSPO, TSPYL1, TUBA1B, TXNDC17, TXNIP, TYMP, UBAC2, UBB, UBC, UBE2W, UCP2, UGDH, UMOD, UQCRB, UQCRFS1, UQCRH, UQCRHL, UXT, VDAC2, VMA22, VOPP1, WDR13, WFDC2, WHR1, WNK1, WSB1, WTAP, XAB2, YAP1, YWHAE, YWHAH, YWHAZ, ZC3H15, ZDHHC4, ZFP36, ZFP36L1, ZFP36L2, ZNF385D
Column: CTM2-12-e1010-s009.xlsx-PTdeg_20220519-DCT_CNT
Caption: Supporting Information  Click here for additional data file

Genes (751): ABCB1, ABHD17A, ABLIM1, ABO, ACAT1, ACO2, ACOT13, ACP3, ACSL4, ACTB, ACTG1, ADAM10, ADAMTS1, ADH5, ADI1, ADIRF, AGPAT2, AGR2, AGRN, AHNAK, AIFM1, AK1, AK6, AKR1C1, AKR7A3, ALDH1L1, ALDH6A1, ALDOB, AMD1, ANGPTL3, ANXA1, ANXA2, ANXA3, AOPEP, AP1S1, APOC1, APOE, ARF3, ARF5, ARF6, ARHGAP24, ARL2BP, ARL3, ARPC1B, ARPP19, ARRDC1, ARRDC3, ASRGL1, ATF3, ATP1A1, ATP5F1A, ATP5F1B, ATP5F1C, ATP5F1D, ATP5MC1, ATP5MC3, ATP5MF, ATP5MG, ATP5MJ, ATP5MK, ATP5PB, ATP5PD, ATP5PF, ATP5PO, ATP6V0B, ATP6V1B1, ATP6V1F, AURKAIP1, B4GALT1, BBOX1, BDH2, BHMT, BICC1, BKGD, BOLA3, BRI3, BROX, BST2, BTG1, BZW1, C12orf75, C19orf33, C1GALT1C1, C1QBP, C1orf54, C5orf15, C6orf62, CA11, CALR, CAMK2N1, CAPN8, CAPNS1, CAPS, CARD16, CAST, CAVIN1, CBX6, CCL2, CCL21, CCL3L3, CCL4L2, CCL5, CCND1, CCNG2, CCNI, CD151, CD164, CD24, CD44, CD47, CD52, CD9, CDC42, CFI, CHCHD10, CHCHD2, CHL1, CHP1, CHPF, CIRBP, CISD1, CITED2, CITED4, CKB, CLCNKA, CLDN10, CLDN14, CLDN3, CLDN4, CLDN7, CLIC1, CLTRN, CLU, CMC1, COA4, COBLL1, COL18A1, COL4A4, COX14, COX4I1, COX5A, COX5B, COX6A1, COX6B1, COX6C, COX7A1, COX7A2, COX7B, COX7C, COX8A, COXFA4, CPM, CRABP1, CRIP1, CRIP2, CRIPTO, CRYAB, CSRP2, CST3, CTDNEP1, CTNNB1, CTSD, CTSF, CTSH, CTTN, CWF19L2, CXADR, CXCL1, CXXC5, CYB5A, CYC1, CYCS, CYSTM1, DAB2, DAZAP2, DBI, DCXR, DDT, DDX5, DECR1, DEGS2, DEPTOR, DGUOK, DHRS4L2, DHX29, DMKN, DNAJB11, DNAJB2, DNER, DNPH1, DPYS, DUSP1, DYNLL1, DYNLT1, ECHS1, ECI2, EEF1A1, EEF2, EFEMP1, EFHC1, EGF, EGR1, EI24, EIF3K, EIF4B, EIF4E, ELF3, ELP5, EMC10, EMP3, EPCIP, EPS8L2, ETFB, ETV1, EWSR1, EZR, FABP1, FAM107A, FAM162A, FCGRT, FGL2, FIBIN, FKBP2, FKBP3, FOLR3, FOS, FOSB, FOXP1, FTL, FXYD2, FXYD3, FXYD5, FXYD6-FXYD2, FZD7, G0S2, GABARAPL1, GABRP, GAPDH, GATM, GCSH, GGCT, GHITM, GLRX, GLUL, GLYAT, GOLM2, GOT1, GPC3, GPNMB, GPRC5C, GPX3, GRAMD1C, GRHPR, GRN, GRPEL1, GSTA1, GSTA2, GSTM3, GSTP1, GTF2A2, GTF2H5, GUK1, H3-3A, HBA2, HBB, HCFC1R1, HGD, HLA-DPA1, HLA-DPB1, HLA-DRA, HLA-DRB1, HLA-DRB5, HLA-E, HMGB1, HNRNPDL, HNRNPH1, HOXB6, HPD, HSD11B2, HSD17B10, HSF1, HSP90AA1, HSP90B1, HSPA5, HSPA9, HSPD1, HSPE1, HSPG2, ID2, IDH2, IDS, IER2, IFI30, IFI44L, IFI6, IFIT1, IFITM1, IFITM10, IFITM2, IFITM3, IGFBP2, IGFBP5, IGFBP6, IGFBP7, IL32, IMMP1L, IQGAP1, IRF2BPL, IRX1, ISG15, ITFG1, ITGB8, ITM2A, ITM2C, ITPRID2, IVNS1ABP, JCHAIN, JUN, JUNB, JUND, JUP, KAZN, KCNC4, KCNJ1, KCNMA1, KHK, KIF12, KIF22, KLF2, KLF6, KLHL13, KLRB1, KNG1, KRT18, KRT19, LAMTOR2, LAMTOR5, LAPTM4B, LASP1, LCN12, LDAF1, LDHA, LDHB, LENG8, LGALS1, LGALS2, LGALS3, LIPH, LIX1, LMNA, LSM3, LTB, LYSET, MAL2, MAN2A1, MANF, MAOA, MAP4, MAT2A, MAT2B, MAZ, MCCD1, MCRIP2, MDH1, MEST, METTL5, MGLL, MGST1, MICOS10, MIDEAS, MIF, MIOX, MKRN1, MMP14, MMP24OS, MMP7, MOCS2, MORF4L1, MORN2, MPC1, MPC2, MRPL12, MRPL13, MRPL15, MRPL16, MRPL21, MRPL27, MRPL34, MRPL36, MRPL41, MRPS12, MRPS15, MRPS25, MRPS33, MRPS6, MRPS7, MT-ATP6, MT-CO1, MT-CO3, MT-CYB, MT-ND1, MT-ND2, MT-ND4, MT-ND5, MT-ND6, MT1F, MT1G, MT1H, MT1X, MT2A, MT3, MTLN, MTRES1, MUC15, MX1, MYADM, MYL9, MYO1C, MZB1, NAAA, NAPRT, NAT8, NAXE, NDRG2, NDUFA1, NDUFA12, NDUFA13, NDUFA6, NDUFA8, NDUFAB1, NDUFAF4, NDUFB10, NDUFB11, NDUFB2, NDUFB3, NDUFB4, NDUFB5, NDUFB6, NDUFB7, NDUFB8, NDUFB9, NDUFC1, NDUFC2, NDUFS2, NDUFS3, NDUFS4, NDUFS5, NDUFS6, NDUFS7, NDUFS8, NDUFV2, NHERF2, NME2, NME3, NNMT, NOP53, NOS1, NPDC1, NPTN, NTHL1, NTRK2, NUCLEOLIN, NUDT22, OCLN, ODF2L, PABPC1, PABPN1, PAFAH1B2, PAM, PAPPA2, PAPSS1, PAPSS2, PCBD1, PCBP2, PCCA, PCDH9, PCK1, PCP4, PCSK1N, PDCD4, PDE4C, PDHA1, PDIA6, PDLIM1, PDLIM4, PDZK1, PDZK1IP1, PEBP1, PERP, PET100, PFDN1, PFN1, PFN2, PHGDH, PHLDA2, PHPT1, PIGR, PIGT, PIK3R1, PKD2, PKP4, PLAAT3, PLAAT4, PLD3, PLEKHH2, PLP2, PMF1, PNISR, PNRC1, POLR1D, POLR2J3, PPDPF, PPIB, PPP1CB, PPP1R15A, PPP1R1A, PPP2R3A, PRAP1, PRDX2, PRDX3, PRDX5, PRKAA1, PRKAR1A, PRKD1, PRMT2, PROM1, PRR13, PSAP, PSMA3, PSMA5, PSMB3, PSME2, PTGES3, PTGR1, PTH1R, PTMA, PTMS, PTTG1IP, PVALB, PXMP2, RACK1, RAMP3, RAPGEF3, RARRES2, RBBP4, RBCK1, RBM25, RBM3, RBMX, RBP5, RDX, REG1A, REXO2, RHOA, RHOB, RHOBTB3, RIDA, RIN2, RNASE1, RNF144B, RNF145, RNF181, RNF187, RPA3, RPH3AL, RPL17, RPL3, RPL31, RPL36, RPL37, RPL4, RPL5, RPS10, RPS21, RPS26, RPS27, RPS27L, RPS29, RPS3, RPS5, RPS9, RPSA, RRAGD, RRAS, RSRP1, S100A1, S100A11, S100A13, S100A14, S100A2, S100A4, S100A6, SAR1A, SAT1, SCIN, SDC4, SDCBP, SDF2L1, SDHA, SDHAF3, SDHB, SDSL, SEC11C, SEC14L1, SELENOH, SELENOK, SELENOW, SEMA6D, SERPINA5, SESTD1, SET, SEZ6L2, SF1, SF3B6, SFPQ, SFRP1, SFTA2, SHISA3, SKAP2, SKIL, SLC13A3, SLC16A5, SLC25A4, SLC25A5, SLC39A1, SLC39A13, SLC3A1, SLC44A2, SLC4A4, SLC5A3, SLC66A3, SLPI, SMARCA2, SMIM22, SMIM24, SMS, SNRPB, SNRPD1, SNRPE, SNX10, SOCS3, SOD1, SOD3, SOSTDC1, SOX4, SPINT2, SPMIP6, SPP1, SPRY1, SPSB3, SRP14, SRSF2, SRSF5, SRSF6, SSR3, ST6GAL1, STARD7, STAT1, SUCLG1, SUMF2, SUMO3, SVIL, SYNGR2, TACSTD2, TAGLN2, TAPBP, TAX1BP1, TBCA, TBL1XR1, TCEAL4, TCIM, TESC, TFAM, TFCP2L1, TGFBR2, THAP4, TIMM10, TIMP1, TIMP3, TINAGL1, TLE5, TMED2, TMED7, TMEM141, TMEM176B, TMEM207, TMEM33, TMEM37, TMEM50B, TMEM52B, TMEM9B, TMPRSS4, TMSB10, TMSB4X, TNFRSF11B, TNFSF10, TPI1, TPM1, TPM3, TPSB2, TRA2A, TRAM1, TRIOBP, TRMT112, TSC22D3, TSPAN1, TSPAN12, TSPO, TSPYL1, TTC14, TUBA1A, TUBB, TUBB2B, TUFM, TXN, TXNDC17, TXNIP, TYRP1, UBB, UBE2G2, UCHL1, UCP2, UGP2, UMOD, UQCC2, UQCR10, UQCR11, UQCRB, UQCRC1, UQCRC2, UQCRFS1, UQCRH, UQCRQ, UXT, VAV3, VDAC2, VGLL4, VIM, VKORC1, WHR1, WSB1, YPEL3, YWHAH, YWHAZ, ZBED11, ZBTB44, ZDHHC4, ZFP36, ZFP36L1, ZFYVE21, ZNF503
Column: CTM2-12-e1010-s009.xlsx-PTdeg_20220519-LOH
Caption: Supporting Information  Click here for additional data file

Genes (782): A1BG, ABCD3, ABHD12, ABHD2, ACMSD, ACO1, ACO2, ACOT2, ACOT7, ACSM2B, ACTB, ACTG1, ADRM1, ADTRP, AK1, AKAP8L, AKR1C3, AKR7A2, AKR7A3, ALDH4A1, ALDOB, ANAPC13, ANAPC5, ANKRD22, ANP32A, ANXA2, ANXA4, APLP2, APOC1, APOE, ARF1, ARF4, ARF6, ARHGAP24, ARHGDIA, ARHGEF35, ARL4D, ARL6IP4, ARRDC3, ATAD1, ATF3, ATF4, ATF7IP, ATP1B1, ATP5F1B, ATP5F1C, ATP5F1D, ATP5MC1, ATP5MC3, ATP5MG, ATP5MJ, ATP5MK, ATP5PB, ATP5PD, ATP5PF, ATP5PO, ATP6AP2, ATP6V0A4, ATP6V1B1, ATP6V1E1, ATP6V1F, AUH, AURKAIP1, B2M, B4GALT1, BBOX1, BDH2, BEX3, BEX4, BHMT, BKGD, BLVRB, BOLA3, BRD2, BRD3, BROX, BTG3, C1GALT1C1, C1orf122, C5orf15, C6orf62, CALB1, CALCA, CALM1, CALM3, CAMK2N1, CAMTA1, CAPG, CAPS, CAPZA2, CCDC34, CCL3, CCL3L3, CCL4L2, CCNG2, CCNI, CD164, CD47, CD52, CD9, CDA, CDC42, CDK2AP2, CEBPD, CELF1, CETN3, CFL1, CGGBP1, CGNL1, CHCHD10, CHLSN, CHP1, CHST2, CIB1, CIRBP, CISD1, CITED2, CITED4, CKB, CKMT2, CLCNKA, CLEC3B, CLPP, CLTC, CLTRN, CMBL, CMC1, CNN3, COA6, COL18A1, COL9A2, COPZ1, CORO1A, COX14, COX16, COX4I1, COX5A, COX5B, COX6A1, COX6B1, COX6C, COX7A1, COX7A2, COX7B, COX7C, COX8A, COXFA4, CPNE3, CRIM1, CRIP1, CRIP2, CRYAB, CSRP2, CSTB, CTSA, CTTN, CXADR, CXCL14, CXCR4, CYB5A, CYC1, CYCS, DAPL1, DAZAP2, DBI, DBNL, DCTN2, DCXR, DDRGK1, DDT, DDX3X, DDX5, DECR1, DEFB1, DHRS7, DHX38, DMAC1, DMKN, DNAJC1, DNAJC8, DNASE1, DNPH1, DRAP1, DUSP15, DYNLL1, DYNLT3, EBP, ECE1, ECHS1, ECI2, EEF1A1, EEF2, EFHD1, EGR1, EID1, EIF1, EIF1B, EIF2AK1, EIF2S3, EIF3G, EIF3K, EIF4A1, ELAVL1, ELOF1, ELP5, EMC2, EMC3, EMP3, ENSA, ENY2, EPC1, EPM2AIP1, EPN1, ERH, ERLN, ETFB, EXOSC6, EZR, FABP1, FABP3, FAM107B, FAM133B, FAM162A, FAM24B, FAM76A, FBXO21, FBXO25, FBXW11, FIBP, FKBP1A, FKBP2, FKBP8, FNBP1, FOLR1, FOS, FOXP1, FRYL, FTH1, FTL, FUS, FXYD2, FXYD3, FXYD5, FXYD6-FXYD2, G0S2, GABARAPL1, GADD45B, GAPDH, GATM, GET1, GGCT, GHITM, GLUD1, GLUL, GLYAT, GNAQ, GNAS, GOLPH3, GOT1, GPBP1L1, GPR160, GPX3, GRHPR, GSTA1, GSTA2, GSTM3, GSTP1, H2AJ, HACD3, HAT1, HBA2, HCST, HGD, HIBCH, HINT2, HLA-A, HLA-B, HLA-DPB1, HLA-DRA, HLA-E, HLA-F, HMGCS2, HMGN1, HMGN2, HNMT, HNRNPA0, HNRNPA1, HNRNPA1L2, HNRNPDL, HNRNPF, HNRNPH1, HNRNPM, HNRNPU, HSD17B8, HSF1, HSP90AA1, HSP90AB1, HSP90B1, HSPA5, HSPA8, HSPBP1, HSPE1, HSPH1, ID1, IDH2, IER2, IFI27L2, IFI6, IFRD2, IFT43, IGFBP5, IL32, IL6ST, IMPA2, INSIG2, IQGAP2, IRF1, ISCA2, ISCU, ISOC2, ITM2C, JAK1, JCHAIN, JMJD6, JUN, JUNB, JUND, KGD4, KHK, KIF12, KLF10, KLK1, KRT19, KRT7, KRTCAP2, LAMTOR5, LAPTM4A, LDHA, LDHB, LENG8, LEPROT, LGALS1, LGALS2, LGALS3, LGMN, LIPH, LITAF, LMAN1, LSM2, LSM3, LTAP1, LTF, LYPLA1, MAGED2, MAL, MAL2, MANBAL, MANF, MAOA, MAP1LC3A, MAP3K13, MAP4K3, MAPK6, MAPRE3, MARCKS, MARCKSL1, MCCD1, MCFD2, MCRIP1, MCRIP2, MDH1, MDH2, METAP2, METTL5, MGMT, MGST1, MGST2, MICOS10, MIF, MINDY1, MIOX, MIX23, MLEC, MMP24OS, MORF4L1, MORN2, MOSPD3, MPC1, MPC2, MPPED2, MPV17L2, MRPL15, MRPL23, MRPL24, MRPL32, MRPL34, MRPL36, MRPL40, MRPL41, MRPS12, MRPS25, MRPS33, MT-ATP6, MT-CO2, MT-CYB, MT-ND1, MT-ND2, MT-ND4, MT-ND5, MT1E, MT1F, MT1G, MT1X, MT2A, MTFP1, MTLN, MUC20, MYL6B, MZB1, MZT1, MZT2B, NAP1L1, NAPRT, NAPSA, NAT8, NBEAL1, NBL1, NCOR2, NDUFA12, NDUFA6, NDUFA8, NDUFAB1, NDUFB11, NDUFB2, NDUFB3, NDUFB5, NDUFB8, NDUFC2, NDUFS1, NDUFS3, NDUFS5, NDUFS7, NEDD4L, NFIC, NICOL1, NIT2, NME2, NME3, NONO, NOP53, NOVA1, NPC2, NREP, NT5C, NUCB2, NUPR1, NUPR2, OAZ2, OCIAD2, OGA, OGDH, OSBPL9, OXCT1, PABPC1, PABPC4, PABPN1, PACRG, PAFAH1B2, PAM16, PARD6B, PAXX, PBX1, PCBD1, PCBP2, PCCA, PCIF1, PCK1, PCMTD2, PCNP, PCP4, PCSK1N, PDE1A, PDHA1, PDIA6, PDLIM1, PDLIM7, PDZK1, PDZK1IP1, PEPD, PERP, PET100, PEX16, PFDN1, PFKL, PFN1, PGD, PHB1, PIGP, PIN4, PLAAT3, PLCXD2, PLEKHA6, PLEKHB1, PLGRKT, PLSCR1, PMF1, PMVK, PNISR, PNRC1, POLR2I, PPA1, PPCS, PPDPF, PPIC, PPP1CA, PPP1CB, PPP1R15A, PPP3CA, PRAP1, PRDX1, PRKAR1A, PRKCI, PRMT1, PRMT2, PSAP, PSCA, PSMA3, PSMB9, PSME3IP1, PTAR1, PTGFR, PTH1R, PTPA, PVALB, PXMP2, QPRT, RAB18, RAB1B, RAB3B, RAB40B, RAB5B, RAB7A, RABL3, RACGAP1, RANBP1, RAP2B, RAP2C, RBBP4, RBM3, RBM4, RBP4, RBP5, RCHY1, REEP5, REG1A, REPIN1, REXO2, RGS16, RHCG, RHOA, RICTOR, RIDA, RIN2, RNASEK, RNF145, RNF169, RNH1, ROMO1, RPA1, RPL17, RPL31, RPL36, RPL37, RPL37A, RPL38, RPL4, RPL41, RPS10, RPS21, RPS25, RPS26, RPS27, RPS27L, RPS29, RPS3, RPS6KB2, RTL8A, RTN3, S100A1, S100A13, S100A16, S100A2, S100A4, S100A6, SARAF, SAT2, SCD, SCOC, SDC2, SDC4, SDCBP, SDCBP2, SDHB, SEC22B, SELENOP, SEMA3C, SERGEF, SERPINA1, SERPINA5, SERPINF2, SERPING1, SET, SFPQ, SH3YL1, SHARPIN, SHOC1, SIAH1, SKAP1, SLBP, SLC13A3, SLC16A11, SLC16A9, SLC25A3, SLC25A4, SLC25A5, SLC3A1, SLC44A2, SLC4A1, SLC4A9, SLC66A3, SMIM20, SMIM22, SNRNP40, SNRPN, SNX24, SNX5, SOCS3, SOD1, SOD2, SOX4, SOX9, SPARCL1, SPG21, SPINK1, SPINT2, SPP1, SPX, SRP9, SRRM1, SRSF2, SRSF3, SRSF5, SRSF6, SRSF9, SSR1, ST13, ST14, STARD10, STARD7, STIM2, STK25, STMN1, STMP1, STRN3, STXBP2, SUCLG1, SUCLG2, SULT1C2, SUMO2, SUPT16H, SVIP, SYCE1L, SYNGR1, SYPL1, TACSTD2, TADA3, TAF8, TAX1BP1, TBC1D4, TBL1XR1, TCEA1, TCEA2, TCEAL4, TCEAL9, THRSP, THY1, TIMM10, TIMM9, TIMP1, TIMP3, TKT, TLE1, TM2D1, TM2D3, TMED2, TMED4, TMEM120A, TMEM141, TMEM176A, TMEM176B, TMEM219, TMEM248, TMEM33, TMEM52B, TMEM61, TMEM70, TMEM9B, TMPRSS3, TMSB10, TMSB4X, TNFRSF12A, TNRC6B, TOMM5, TPD52, TPGS1, TPSB2, TPT1, TRAM1, TRMT112, TSPAN1, TSPAN6, TSPAN7, TSPAN8, TSR1, TSR3, TTC1, TTC14, TTC19, TUBB, TULP4, TXN, TXNDC17, TXNIP, TYROBP, TZMP1, UAP1, UBA6, UBAC1, UBB, UBE2D3, UBE2E3, UBE2L6, UBTF, UCP2, UGP2, UGT2B7, UHMK1, UMOD, UPF3A, UQCR10, UQCRB, UQCRC1, UQCRC2, UQCRFS1, UQCRH, UQCRQ, UTP11, UTP20, VDAC2, VIM, VMA22, WDR6, WFDC2, WHR1, WIPF1, WSB1, YEATS4, YIPF4, YPEL3, YPEL5, YWHAE, YWHAH, YWHAZ, ZC3H15, ZFAND6, ZFHX3, ZFP36, ZFTRAF1, ZMPSTE24, ZNF562, ZRANB2, ZSWIM7
Column: CTM2-12-e1010-s009.xlsx-PTdeg_20220519-IC_A_B
Caption: Supporting Information  Click here for additional data file

Genes (713): AAMP, ABCD4, ABHD11, ABO, ABT1, ACAT1, ACSL1, ACSL3, ACTB, ACTG1, ADAM10, ADH1C, ADH5, ADI1, ADIRF, AGPAT2, AGRN, AHNAK, AIF1L, AKR1C1, AKR7A3, ALDH2, AMD1, ANXA1, ANXA2, ANXA4, AOC1, APH1A, APLP2, APOE, APOO, APP, AQP2, ARF5, ARF6, ARL4C, ARL6IP4, ARPC4, ARRDC1, ARRDC3, ATF4, ATP1A1, ATP1B1, ATP1B3, ATP5F1A, ATP5F1B, ATP5F1C, ATP5MC1, ATP5MC3, ATP5MG, ATP5MK, ATP5PB, ATP5PD, ATP5PF, ATP5PO, ATP6V0D2, ATP6V1F, AUP1, B2M, B4GALT1, BABAM1, BACE2, BAD, BAG1, BARX2, BCAP31, BCL7C, BEX2, BEX4, BIK, BLCAP, BOLA3, BORCS7, BRK1, BRWD1, BSND, BST2, BTG2, C18orf32, C19orf33, C5orf15, C6orf62, CACYBP, CALB1, CALCA, CALM2, CALR, CAMK2N1, CAPG, CAPN1, CAPS, CAPZA1, CAPZA2, CAV2, CBX6, CCL3, CCL4, CCNG2, CCNI, CD151, CD164, CD24, CD52, CD9, CDC37, CDC42, CDH1, CDK16, CEBPD, CETN2, CFL1, CHCHD10, CHL1, CHMP1A, CHMP1B, CHPT1, CIRBP, CISD1, CITED2, CITED4, CKB, CLCNKA, CLDN3, CLDN4, CLDN7, CLEC3B, CLIC1, CLNK, CLU, CMPK1, CMTM6, CNN3, COA6, COL18A1, COL1A2, COMMD6, CORO1B, COX14, COX17, COX4I1, COX5A, COX5B, COX7A1, COX7A2, COX7B, COX7C, COXFA4, COXFA4L3, CRABP1, CRABP2, CRIP1, CRIP2, CRYAB, CSDE1, CST3, CTNNB1, CTSF, CTSH, CTTN, CTXN1, CXCL14, CXCL2, CYB5A, CYBA, CYC1, CYCS, CYS1, DAZAP2, DBI, DCXR, DDAH1, DDAH2, DDX3X, DDX5, DEFB1, DHRS1, DHRS7, DHX29, DMKN, DNAJC1, DUSP1, DUSP9, DYNLL1, ECHDC2, EDF1, EEF1G, EEF2, EGR1, EI24, EIF1, EIF3G, EIF3K, EIF3L, ELF3, ELP5, EMP1, EMP3, EMX1, EMX2, EPS8L2, ERP27, EXOSC6, EZR, FABP1, FABP3, FAM162A, FAM171A1, FAM174B, FAT1, FBXO7, FBXW5, FCGRT, FGL2, FIBIN, FKBP1A, FKBP8, FOLR3, FOS, FOSL2, FRAS1, FXYD2, FXYD3, FXYD5, FXYD6-FXYD2, G0S2, GADD45B, GADD45GIP1, GAPDH, GATA3, GATM, GCSH, GID8, GIPC1, GLS, GLTP, GLUL, GNB2, GOLGB1, GOLIM4, GOT1, GPNMB, GPR160, GPX3, GRN, GSTA1, GSTM3, GTF2A2, GTF2H5, GUK1, H1-0, H1-10, H3-3A, HACD3, HBA2, HBB, HCFC1R1, HES1, HIPK3, HLA-B, HLA-C, HLA-DPB1, HLA-DRA, HLA-DRB1, HLA-E, HMGB1, HMGCS2, HMGN1, HMGN2, HNRNPA0, HNRNPA1, HNRNPA1L2, HNRNPDL, HNRNPF, HNRNPH1, HNRNPK, HOXA10, HOXB6, HOXB8, HSD11B2, HSP90AA1, HSP90AB1, HSP90B1, HSPA5, HSPB1, HSPD1, HSPE1, ID1, ID3, ID4, IDH2, IDS, IER2, IFI27, IFI6, IFITM1, IGFBP5, IGFBP6, IGFBP7, IL18, IP6K2, IQGAP1, IQGAP2, IRF1, IRF2BP2, ISCU, ITGA6, ITGB1BP1, ITM2C, ITPR2, JCHAIN, JUN, JUNB, JUND, KCNC4, KHK, KIF12, KLF10, KLF2, KLHDC3, KLK1, KNG1, KRT19, KRT7, KRTCAP2, KTN1, LAMP1, LAPTM4A, LASP1, LDHB, LENG8, LGALS1, LGALS2, LGMN, LMAN2, LRATD1, LSM14A, LSM7, LTB, LTBP3, LUC7L3, LUM, MAL2, MANF, MAOA, MAP3K1, MARCKS, MARCKSL1, MAT2A, MAT2B, MAX, MCCD1, MCL1, MCRIP1, MDH1, MDK, MEAF6, MECOM, MESP1, MGST1, MGST2, MGST3, MICOS10, MIDEAS, MIF, MKKS, MMP24OS, MMP7, MOB3B, MORF4L1, MPC1, MPC2, MRPL23, MRPL32, MRPL33, MRPL34, MRPL41, MRPS14, MRPS25, MRPS33, MRPS5, MST1, MT-ATP6, MT-CO1, MT-CO2, MT-CO3, MT-CYB, MT-ND1, MT-ND2, MT-ND3, MT-ND4, MT-ND5, MT-ND6, MT1F, MT1G, MT1H, MT1M, MT1X, MT2A, MTLN, MUC20, MYADM, MYL6, MYL6B, MYLIP, NAPRT, NAT8, NBEAL1, NBL1, NCOA7, NCOR2, NDUFA12, NDUFA6, NDUFA7, NDUFA8, NDUFAB1, NDUFB2, NDUFB3, NDUFB8, NDUFC2, NDUFV2, NFKBIZ, NHLRC4, NICOL1, NME2, NME3, NMRK1, NOP53, NPDC1, NPTN, NREP, NT5C, NUCB2, NUCKS1, NUCLEOLIN, NUPR2, OCLN, OPN3, OSTF1, PABPC1, PABPN1, PAFAH1B2, PAM, PAM16, PAN3, PAPSS1, PAX2, PAXX, PCBD1, PCBP2, PCK1, PCP4, PCSK1N, PDIA3, PDZK1IP1, PERP, PET100, PEX2, PFKFB3, PGRMC1, PHB2, PHLDA2, PHYH, PIGR, PLD3, PLP2, PLXNB1, PMF1, POLR2E, POLR2I, POLR2J3, PPA1, PPDPF, PPP1CA, PPP1CB, PPP1R15A, PRAP1, PRDX1, PRDX2, PRMT2, PRPS2, PRR15L, PRSS23, PSAP, PSMA7, PSMB9, PSME2, PTGR1, PTH1R, PTMA, PTMS, PTS, PVALB, PYCARD, PYURF, RAB10, RAB11B, RAB11FIP1, RAB25, RAB34, RABAC1, RALBP1, RALY, RARRES2, RASSF7, RBBP4, RBM3, RBP5, REEP5, REG1A, REXO2, RHBDD2, RHBG, RHCG, RHOA, RHOB, RIDA, RIN2, RNASE1, RNASEK, RNF144B, RNF145, RNF187, RNF38, RPL17, RPL18, RPL21, RPL29, RPL31, RPL37, RPL38, RPL39, RPL4, RPL7, RPLP0, RPP21, RPS10, RPS13, RPS21, RPS26, RPS27, RPS27A, RPS29, RPSA, RRAS, RSL24D1, RTL8A, RTN3, S100A1, S100A11, S100A14, S100A4, S100A6, SAT1, SAT2, SCAMP3, SCNN1G, SCP2, SDC4, SDCBP, SEC22B, SELENOH, SELENOM, SELENOP, SELENOT, SELENOW, SERPINA1, SERPINA5, SERPING1, SF1, SFRP1, SH3GLB2, SHKBP1, SKIL, SLC12A3, SLC16A4, SLC25A4, SLC25A5, SLC26A4, SLC2A4RG, SLC38A2, SLC44A2, SLC4A1, SLC66A3, SLC8A1, SLPI, SMARCE1, SMIM14, SNRPB, SNRPN, SNX17, SOCS3, SOD1, SOX4, SOX9, SPAG7, SPARCL1, SPINK1, SPINT2, SPP1, SRSF1, SRSF2, SRSF3, SRSF5, SRSF6, SRSF7, SSB, STC1, STMN1, STMP1, STUB1, SUCLG1, SUMF2, SUMO1, SUMO2, SUMO3, SYCE1L, SYNGR2, TACSTD2, TADA3, TAGLN2, TAX1BP1, TAX1BP3, TBC1D9, TBCA, TBCB, TBL1XR1, TCEA2, TCEAL9, TGIF1, TGOLN2, THBS1, TIMP1, TM7SF2, TMED10, TMED2, TMED4, TMED9, TMEM125, TMEM160, TMEM176A, TMEM176B, TMEM219, TMEM230, TMEM52B, TMEM9B, TMSB10, TMSB4X, TNFSF12, TOMM22, TOMM7, TOP6BL, TPD52, TPM4, TPSB2, TPT1, TRAM1, TRAPPC6A, TRMT112, TSC22D3, TSPAN8, TSPYL1, TUBA1A, TUBA1B, TUBB, TUBB4B, TVP23B, TWSG1, TXNDC17, TXNIP, TYMP, UBAC2, UBC, UBE2E3, UBE2N, UBXN6, UCHL3, UCP2, UGDH, UMOD, UQCR10, UQCR11, UQCRB, UQCRFS1, UQCRH, UQCRHL, UQCRQ, VDAC2, VMA22, VOPP1, VPS25, VPS28, WDR83OS, WFDC2, WHR1, WNK1, WSB1, WTAP, YPEL3, YPEL5, YWHAE, YWHAH, YWHAZ, ZBTB44, ZCCHC10, ZDHHC2, ZDHHC4, ZFP36, ZFP36L1, ZFP36L2, ZFYVE21, ZNF580, ZNG1A, ZSWIM7
Column: CTM2-12-e1010-s009.xlsx-PTdeg_20220519-CD_PC
Caption: Supporting Information  Click here for additional data file

Paper: PMC9460484 (part 2 of 6)
